Paper: PMC11751475
Gene lists read by software from the paper's tables and supplementary files (Rummagene). Names were converted to human gene symbols, whatever the organism studied; row order is not kept.

Column: CNR2-8-e70038-s003.xlsx-Top_20-Top_20_up
Genes (20): COL3A1, S100P, GOLM1, PCLAF, PLPP2, SPINK1, TOP2A, CRABP2, MMP12, SULF1, COL1A1, CDH3, HMGB3, CEACAM5, COL11A1, CD24, COL10A1, IGF2BP3, THBS2, SPP1

Column: CNR2-8-e70038-s003.xlsx-Top_20-Top_20_Down
Genes (20): TMEM100, SFTPC, TNNC1, WIF1, SFTPD, CAV1, AGER, CLDN18, EDNRB, ADH1B, FAM107A, ADIRF, SCGB1A1, CYP4B1, FHL1, HBB, FABP4, FCN3, ABCA8, CLIC5

Column: CNR2-8-e70038-s001.xlsx-Sheet1-ID
Genes (8): AQP3, SLPI, APOH, CP, INHBB, JAM2, MUC5B, MUC5AC

Column: CNR2-8-e70038-s001.xlsx-Sheet1-ID_1
Genes (8): PLAC8, CSMD3, BEST1, SLFN12, FPR1, ICAM1, FPR2, HLA-DRA

Column: CNR2-8-e70038-s002.pdf-0-Unnamed_0
Genes (39): ABCA8, BCHE, CA2, CAV1, C7, CDH3, CA4, ANGPT1, CALCRL, ADAMTS1, CD24, AOC3, ACADL, AGER, AHNAK, ADIRF, ABCA3, CD34, AGR2, ADGRL2, ANOS1, ANXA3, CEACAM5, CACNA2D2, CDO1, CD36, AQP4, CD93, CAV2, AQP1, CDC20, CAT, CDH5, ARRB1, ADARB1, CENPF, CCNB2, ADH1B, ARHGAP44

Column: CNR2-8-e70038-s002.pdf-1-CFB
Genes (42): DES, EDNRB, FOSB, GCNT3, ENTREP1, CTNNAL1, FLRT3, EMCN, FEZ1, EPB41L2, EFEMP1, COMP, DUOX1, COL11A1, CXCL2, DACH1, FAM107A, CRTAC1, FMO2, DPT, COL10A1, CST1, CPA3, ECT2, DSP, CRABP2, FABP4, CLIC5, CPB2, CRYAB, DUSP1, FCN3, COL3A1, EMP1, CLDN18, DCN, GDF15, FBLN5, EDN1, COL1A1, CYP4B1, FHL1

Column: CNR2-8-e70038-s002.pdf-2-GHR
Genes (42): LDLR, HEY1, GRK5, LAMP3, LHFPL6, LGSN, KLF4, KDELR3, KLF6, HSPB8, GPX3, HEG1, LDB2, IL33R, HBB, LPL, GPRC5A, HIGD1B, IL33, LMO7, HOXA5, HMGB3, ID1, HBEGF, IGF2BP3, HBA2, LYVE1, PCLAF, LRRC32, GNG11, LRRN3, ICAM2, LIMCH1, IL6, GOLM1, JAM2, HSD17B6, GPC3, LMCD1, ITM2A, LCN2, GPM6B

Column: CNR2-8-e70038-s002.pdf-3-MARCO
Genes (42): PLA2G1B, MYH11, PDZD2, NQO1, CAVIN2, CAVIN1, SASH1, PECAM1, SCGB1A1, MME, PTPRB, RAB11FIP1, OLFML1, PID1, OLR1, SEMA6A, MMP12, RGCC, PDK4, RAMP2, P3H2, PCP4, MSR1, MMP11, PCOLCE2, TMT1A, MMP9, PLPP2, RECK, MT1M, RAMP3, MYH10, NEDD4L, MYL9, S1PR1, PGC, PLLP, S100P, MELK, MUC16, PHACTR2, SEMA5A

Column: CNR2-8-e70038-s002.pdf-4-SFN
Genes (42): SMAD6, SOSTDC1, TYMS, TSPAN7, TEK, SRPX, SOCS2, STXBP6, TIMP3, TPPP3, TACC1, TMEM100, SPOCK2, SLC2A1, SPTBN1, SPP1, SULF1, SLC6A4, TMEM204, STARD13, SFTPC, TOP2A, SVEP1, THBS2, TMEM47, TNFRSF21, SLC39A8, TGFBR3, SLIT2, SPINK1, VSIG4, SLCO2A1, TBX3, TGFBR2, SFTPD, VIPR1, TCF21, TNNC1, TMPRSS4, TCN1, TFAP2A, TIMP1
